Paper: PMC4038477
Source: Rummagene, which extracts columns of genes from supplementary tables. Genes are given as human symbols even where the study used another organism, and not in the table's order.

Column: pgen.1004338.s008.xls-cancer_-_clock-Unnamed_1; pgen.1004338.s009.xls-cancer-clock-Symbol_interacting_partner_1
Caption: cancer-related genes (Figure 2D) among which 18 intersect with the set of clock genes (**Table S1**)  List of interactions represented in the networks of Figure 4 and corresponding references.(XLS)  Click here for additional data file
Genes (51): HRAS RACK1 TGFBR2 TCF4 BHLHE40 VEGFA SFRP4 MET GRB2 PPARA SHC1 TYMS CR2 HGF GSTP1 MST1R PPARG KRAS SMAD4 BAX NONO MDM2 PDK1 PARP1 AKT1 SIRT1 ERCC2 MAP3K1 XRCC1 MAPK3 EP300 BAD TP53 RALA APC MAP2K7 TEF JUN GSK3B AHR CD24 MAPK1 CRY1 MTHFR CREB1 TNFRSF1A HSPG2 NPAS2 BMAL1 ZHX2 CLOCK

Column: pgen.1004338.s008.xls-cancer_-_clock-Unnamed_3; pgen.1004338.s009.xls-cancer-clock-Symbol_interacting_partner_2
Genes (70): JUN APC CR2 TEF MAP2K4 AKT1 BMAL1 PARP1 HGF MAPK3 NPAS2 ZHX2 RALA BHLHE40 MAP3K1 ELK1 BAD CSNK1D SIRT1 MCC WDR5 PLA2G10 TYMS MTHFR BHLHE41 CRY1 SHC1 RORA IGF2R XRCC3 PPARG VEGFA CLOCK AHR GRB2 MST1R CRY2 NRAS KRAS GSTP1 DBP MAP2K7 GSK3A UGT1A1 NFIL3 EP300 XRCC1 HLF ERCC1 RACK1 CD24 PRRT2 FBXW7 GPLD1 GSK3B CSNK1E SMAD4 CREB1 MAP2K2 TGFBR2 FGFR1 MAPK1 NONO BAX TNFRSF1A PPARA HSPG2 HRAS XYLT2 MDM2

Column: pgen.1004338.s008.xls-cancer_-_discriminative-Symbol_interacting_partner_1; pgen.1004338.s009.xls-cancer-discriminative-Symbol_interacting_partner_1
Genes (34): BAX IGF2R TNFRSF1A MTHFR MST1R TP53 GSTP1 AKT1 TBCD TGFBR2 SPARC CAPN6 APC CD24 CTCF PPARD SHC1 JUN MET ST3GAL5 FOXA1 VEGFA HGF USP22 CTSB PITX2 SMAD4 GRB2 MDM2 MAP1B LOXL2 SCN5A SEC14L2 TYMS

Column: pgen.1004338.s008.xls-cancer_-_discriminative-Symbol_interacting_partner_2; pgen.1004338.s009.xls-cancer-discriminative-Symbol_interacting_partner_2
Genes (33): FOXA1 PPARD PRRT2 HRAS HYAL2 SMAD4 PDHX SPARC SCN5A RBPMS CTCF APC MAPK1 SNRPA CHD4 USP22 CBX7 GSK3B KHDRBS3 PITX2 IFNGR2 AKT1 COP1 FGFR1 BAX SEC14L2 CTSB MAP1B WASF3 XRCC1 CAPN6 PPFIBP1 MAPK3

Column: pgen.1004338.s008.xls-clock_-_discriminative-Symbol_interacting_partner_1; pgen.1004338.s009.xls-clock-discriminative-Unnamed_1
Genes (22): MAP1B BMAL2 SPARC CLOCK LOXL2 CREB1 FOXA1 RACK1 PPARD EP300 PPARG USP22 SCN5A ST3GAL5 IFNGR2 PARP1 CTCF BMAL1 PPARA PITX2 SNRPA CTSB

Column: pgen.1004338.s008.xls-clock_-_discriminative-Symbol_interacting_partner_2; pgen.1004338.s009.xls-clock-discriminative-Unnamed_3
Genes (21): PPARG HNF4G HLF SPARC CHD4 SIRT1 SNRPA SCN5A NONO ST3GAL5 RORA CTSB APOBEC3F GSK3B PPARD PPARA PITX2 CTCF SEC14L2 FOXA1 CREB1
